Paper: PMC12681122
Gene lists read by software from the paper's tables and supplementary files (Rummagene). Names were converted to human gene symbols, whatever the organism studied; row order is not kept.

Column: 13195_2025_1901_MOESM1_ESM.xlsx-Table_S3-Unnamed_3
Genes (1599): A1BG A2M A2ML1 A4GALT A4GNT ABLIM3 ABO ACAA1 ACADM ACADSB ACADVL ACAN ACAP2 ACAT2 ACE ACOT13 ACP1 ACP5 ACP6 ACTN1 ACVRL1 ACY1 ACYP2 ADA2 ADAM22 ADAM23 ADAMTS13 ADAMTS15 ADAMTS5 ADAMTSL1 ADAMTSL2 ADGRE2 ADGRF5 ADGRG1 ADH1A ADH1B ADH1C ADH5 ADH6 ADH7 ADI1 ADIPOQ ADM2 ADPRS ADSS1 AFM AGRN AGRP AGT AHSG AIF1L AK1 AKR1A1 AKR1B1 AKR1C3 AKR1C4 AKR7A2 AKR7A3 ALAD ALB ALCAM ALDH1A1 ALDH2 ALDH3A1 ALDH3B1 ALDOA ALDOB ALDOC ALKBH3 ALPG AMBP AMIGO2 AMY1A AMY2A AMY2B ANG ANGPT1 ANGPT2 ANGPTL1 ANGPTL3 ANGPTL4 ANKRD27 ANTXR2 ANXA1 ANXA11 ANXA2 ANXA4 ANXA5 ANXA7 AOC1 AOC2 AP1G2 AP2A2 APCS APLP1 APLP2 APMAP APOA1 APOA4 APOA5 APOB APOBEC3G APOC1 APOC3 APOE APOF APOH APOL1 APOL3 APP APRT ARB2A ARF4 ARFIP1 ARG1 ARHGAP25 ARHGAP45 ARHGEF25 ARL3 ARRB1 ARSA ARSB ARSK ART3 ART4 ASAH2 ASF1A ASGR1 ASIP ASL ASPH ASPN ASRGL1 ATF6 ATP1B2 ATRN ATXN3 AZGP1 B3GALT6 B3GLCT B3GNT2 B3GNT8 B4GALT1 B4GALT2 B4GALT6 B4GALT7 BAG1 BCAM BCAN BCAT2 BCHE BDH2 BDNF BID BIN1 BLVRA BLVRB BMP10 BMP7 BMPER BOC BPHL BPI BPIFA2 BPIFB1 BPNT1 BPNT2 BRSK2 BST1 BTC BTD BTNL8 BTNL9 C1QC C1QL1 C1QTNF3 C1QTNF5 C1QTNF9 C1R C1RL C1S C1orf198 C1orf56 C3 C4BPA C5 C6 C7 C8G C9 CA1 CA10 CA11 CA13 CA3 CA6 CA8 CACNA2D3 CACYBP CADM1 CADM3 CALCB CAMP CAPG CAPN2 CARD19 CASP3 CASS4 CAT CBL CBLN1 CBLN4 CBR1 CBR3 CCDC126 CCDC134 CCDC80 CCL11 CCL14 CCL15 CCL16 CCL17 CCL18 CCL21 CCL22 CCL23 CCL25 CCL28 CCL3 CCL3L1 CCL4L1 CCL5 CCL7 CCL8 CCM2 CCN4 CCN5 CCNH CCS CCT5 CD109 CD14 CD160 CD177 CD200 CD200R1 CD209 CD244 CD248 CD274 CD300A CD300C CD33 CD36 CD4 CD46 CD48 CD55 CD58 CD59 CD5L CD68 CD7 CD72 CD86 CD8A CD93 CDCP1 CDH17 CDH5 CDHR5 CDKN1B CDNF CDON CEACAM8 CEL CELA2A CETN3 CFD CFH CFHR1 CFHR2 CFHR3 CFHR4 CFHR5 CFI CFL2 CHAD CHGA CHGB CHI3L1 CHI3L2 CHIT1 CHKB CHL1 CHMP2A CHRD CHRDL2 CHST11 CHST12 CHST15 CHST4 CHST9 CILP2 CINP CKMT1A CLEC11A CLEC12A CLEC1B CLEC4C CLIC5 CLINT1 CLMP CLN5 CLPS CLSTN1 CLSTN2 CMBL CMPK1 CNDP1 CNN1 CNP CNPY3 CNRIP1 CNTFR CNTN1 CNTN2 CNTN4 CNTN5 CNTNAP2 COCH COL10A1 COL15A1 COL18A1 COL1A1 COL2A1 COL3A1 COL6A1 COL6A2 COL6A3 COL9A1 COLEC11 COLEC12 COLGALT1 COMP CP CPA4 CPB1 CPB2 CPLX1 CPLX2 CPM CPN2 CPNE1 CPOX CPQ CPXM1 CPZ CR1 CR2 CRABP2 CRADD CRAT CREB3L4 CREG1 CRELD1 CRHBP CRIPTO CRISP2 CRISPLD2 CRKL CRLF1 CRNN CROT CRP CRTAC1 CRTAM CRYBB1 CRYGD CRYZ CSF1R CSF2RB CSGALNACT2 CSRP1 CST1 CST2 CST3 CST4 CST5 CST6 CST7 CTRB1 CTRB2 CTSB CTSD CTSE CTSF CTSH CTSO CTSS CTSV CTSZ CX3CL1 CXCL1 CXCL10 CXCL11 CXCL12 CXCL16 CXCL5 CXCL6 CXCL8 CYB5A CYB5D2 CYB5R2 CYRIB CYTL1 DAPK2 DAPP1 DARS1 DARS2 DBI DBNL DCLK1 DCTD DCTPP1 DCXR DDOST DDT DDX19A DDX19B DECR1 DECR2 DEFA5 DEFB1 DEFB104A DEFB4A DHX58 DKK1 DKK3 DLD DLK1 DLK2 DLL1 DLL4 DNAJB1 DNAJB11 DNAJB12 DNAJB14 DNAJB4 DNAJB6 DNAJB9 DNAJC10 DNAJC17 DNER DNPH1 DOK2 DPEP1 DPEP2 DPP7 DPT DPY30 DSC2 DSCAM DSG2 DTD1 DTD2 DTYMK DUT DYNLL2 EBI3 ECH1 ECHS1 ECI1 ECI2 ECM1 EDAR EDIL3 EFEMP1 EFNA3 EFNA4 EFNA5 EFNB2 EGF EGFLAM EGFR EGLN1 EIF1AD ELANE ELMO1 EMILIN3 ENDOU ENG ENGASE ENO1 ENO2 ENO3 ENPEP ENPP2 ENPP5 ENPP6 ENPP7 ENTPD1 ENTPD5 ENTPD6 EPB41 EPHA1 EPHA10 EPHA2 EPHA4 EPHA5 EPHB1 EPHB2 EPHB4 EPO ERAP1 ERAP2 ERBB3 ERO1B ESAM ESD ESM1 ESS2 ETFA EVA1C EVL F10 F11 F13B F2 F5 F7 FABP1 FABP2 FAH FAHD1 FAIM FAM151A FAM171A1 FAM171B FAM177A1 FAM20A FAM20B FAM234B FAM3B FAM3D FAP FAS FASN FBLN1 FBLN5 FBP1 FBP2 FCER2 FCGR2A FCGR2B FCGR3A FCGR3B FCMR FCN1 FCN2 FCN3 FCRL1 FCRL3 FCRL4 FCRL6 FCRLB FER FETUB FGF23 FGFBP1 FGFBP3 FGFR1 FGFR3 FGG FGL1 FGR FH FHIT FIS1 FJX1 FKBP14 FKBP1B FKBP2 FKBP4 FLII FLRT2 FLRT3 FLT1 FLT4 FMOD FN1 FOLR2 FOLR3 FOXO3 FRZB FSTL1 FSTL3 FSTL4 FTCD FTL FUT3 FUT5 FUT8 GAA GALNT10 GALNT13 GALNT16 GALP GAS1 GAS6 GATM GBP1 GC GCA GCKR GCLM GDF15 GFER GFRA1 GFRA2 GFRAL GFUS GGH GGPS1 GHR GHRL GKN2 GLB1 GLCE GLIPR2 GLO1 GLRX GLRX2 GLRX3 GLTPD2 GM2A GMFG GMPR GMPR2 GNGT2 GNLY GNMT GNPDA1 GNPTG GOLM1 GP1BA GP5 GP6 GPC1 GPC5 GPCPD1 GPD1 GPNMB GPX7 GRAMD1C GRAP GRAP2 GRB10 GREM1 GREM2 GRHPR GRN GSN GSR GSS GSTA1 GSTM1 GSTM3 GSTM4 GSTO1 GSTP1 GSTT1 GSTT2B GSTZ1 GUK1 GXYLT1 GZMA GZMB GZMK GZMM H6PD HADH HAGH HAMP HAPLN1 HAPLN4 HAVCR1 HAVCR2 HBQ1 HBZ HDGF HDGFL3 HDHD2 HDHD3 HEBP1 HEXB HEXIM1 HEXIM2 HGD HGFAC HHIP HIBCH HJV HK2 HMG20B HMOX1 HNRNPAB HOMER2 HP HPCAL1 HPGDS HRG HS6ST1 HS6ST3 HSD17B14 HSP90B1 HSPA13 HSPB1 HSPE1 HSPG2 HTATIP2 HTN3 HTRA1 HYAL1 IBSP ICAM1 ICAM4 ICAM5 ICOSLG IDH1 IDI1 IDI2 IDUA IFI16 IFIT3 IFNAR1 IFNGR1 IFNLR1 IGDCC4 IGF1R IGF2R IGFALS IGFBP1 IGFBP2 IGFBP3 IGFBP4 IGFBP5 IGFBP7 IGFLR1 IGLL1 IGLON5 IGSF3 IGSF8 IHH IL10RB IL11RA IL12B IL12RB1 IL15RA IL16 IL17B IL17RA IL17RD IL18BP IL18R1 IL18RAP IL1R1 IL1R2 IL1RAP IL1RN IL20RA IL22 IL22RA2 IL27RA IL2RA IL2RB IL33R IL36R IL5RA IL6R IL6ST INHBB INHBC INPP5B INSL5 INSR IRAG1 IRAK4 IRF3 ISG15 ISLR2 ISOC1 ITGA2 ITIH1 ITIH2 ITIH3 ITIH4 ITIH5 ITLN1 ITPA ITPKA IVD JAG1 JUND KCNAB2 KDR KIAA1549L KIR2DL2 KIR2DL3 KIR2DL4 KIR2DL5A KIR2DS2 KIR3DS1 KIRREL2 KL KLB KLC1 KLK10 KLK11 KLK12 KLK13 KLK14 KLK3 KLK7 KLK8 KLKB1 KLRB1 KNG1 KPNA6 KREMEN1 KRT1 KRT20 KRT5 KYAT3 KYNU LAG3 LAMC2 LANCL1 LAP3 LARGE1 LAYN LBP LCN1 LCN2 LCP1 LCT LDHA LDHB LDLRAP1 LEAP2 LECT2 LEFTY2 LEP LEPR LGALS2 LGALS3 LGALS3BP LGALS4 LGALS8 LGALS9 LGALSL LGMN LGR4 LHB LIFR LILRA2 LILRA3 LILRA4 LILRA5 LILRA6 LILRB1 LILRB2 LILRB3 LILRB5 LINGO1 LIPN LMAN2 LMAN2L LOXL3 LPO LRIG1 LRIG3 LRP10 LRP11 LRP12 LRP4 LRP8 LRPAP1 LRRC15 LRRC32 LRRC4B LRRTM4 LSAMP LTBP4 LTF LUM LY75 LY9 LYPD3 LYPLAL1 LYVE1 LYZ LZIC MAD1L1 MAGI2 MAN1A2 MAN1C1 MAN2B2 MANBA MANEA MANF MANSC1 MANSC4 MAP1LC3A MAPK12 MAPK13 MAPK3 MAPK8 MAPK9 MAPKAPK2 MAPRE1 MAPRE2 MARK3 MASP1 MATN2 MATN3 MATN4 MAX MBL2 MCEE MCEMP1 MCF2L MDGA1 MDGA2 MDK MET METAP1 METTL24 MFAP2 MFAP4 MFGE8 MGAT1 MGAT2 MGAT4B MGP MIA MIF MINPP1 MMAB MMP1 MMP10 MMP12 MMP13 MMP19 MMP2 MMP7 MMP8 MMP9 MOB1A MPG MPO MPPED2 MPST MRC1 MRC2 MRE11 MSMB MSMP MSR1 MST1 MTHFD1 MTHFD2 MTHFS MTHFSD MTRF1L MUC16 MVD MX1 MXRA7 MXRA8 MYBPC1 MYDGF MYG1 MYOC MYOM2 MYORG MYZAP NAAA NADK NAGK NAGLU NAGPA NANS NAPG NAXE NBL1 NCAM1 NCAM2 NCAN NCF1 NCR1 NDE1 NDRG3 NDST1 NECTIN4 NEGR1 NEK7 NELL1 NEO1 NETO1 NFASC NHEJ1 NID1 NID2 NIT2 NLGN1 NMB NME2 NME4 NMRAL1 NMRK1 NMT2 NNMT NOG NOTCH1 NOTCH3 NOTUM NPDC1 NPL NPNT NPPA NPPB NPTX1 NPTX2 NPTXR NPW NQO1 NQO2 NRCAM NRP1 NRP2 NSF NT5C NT5C2 NT5C3A NT5C3B NT5DC3 NT5E NT5M NTF3 NTM NTN1 NTN4 NTNG1 NTRK2 NTRK3 NTS NUCB1 NUDCD3 NUDT1 NUDT12 NUDT2 NUDT5 NUDT9 OAF OBP2B OGN OLFM1 OLFM2 OLFML3 OMG OSMR OVCA2 OXT P4HB PAICS PAM PARK7 PATE4 PCBD1 PCBD2 PCDH10 PCDH9 PCNP PCOLCE PCOLCE2 PCSK1 PCSK2 PCSK7 PCSK9 PCYOX1 PDCD1LG2 PDCD5 PDCD6 PDCD6IP PDE4A PDE5A PDGFD PDGFRA PDGFRB PDGFRL PDHX PDIA5 PDLIM1 PDLIM4 PDXK PEAR1 PEBP1 PECR PENK PET117 PF4 PF4V1 PFKM PGLS PGLYRP1 PGLYRP2 PGLYRP3 PGM1 PGM2 PGP PHPT1 PI3 PIANP PIGR PILRA PIP PKDCC PKLR PKP2 PLA2G12B PLA2G2A PLA2G7 PLA2R1 PLAAT2 PLAT PLAU PLAUR PLCG1 PLCG2 PLD3 PLEK PLEKHA1 PLEKHA7 PLG PLOD2 PLOD3 PLTP PLXNA1 PLXNA4 PLXNB2 PLXNC1 PLXND1 PMEL PMM2 PMVK PNKP PNLIP PNLIPRP1 PNLIPRP2 PNP POFUT1 POFUT3 POGLUT1 POGLUT3 POLI POLM POMC POR POSTN PPA1 PPA2 PPCS PPIC PPID PPIE PPIH PPIL1 PPP1R14A PPP1R1A PPT1 PRCP PRDX1 PREP PRG2 PRG3 PRKCA PRKCSH PROC PROK2 PROS1 PRSS1 PRSS2 PRSS22 PRSS27 PRSS3 PRSS57 PRSS8 PRTN3 PRXL2A PSAP PSAPL1 PSAT1 PSG3 PSG4 PSG5 PSG7 PSG9 PSMB1 PSMB4 PSMD9 PSME1 PSME2 PTEN PTGDS PTGES2 PTGFRN PTGR1 PTGR3 PTHLH PTK7 PTN PTP4A2 PTPN7 PTPN9 PTPRJ PTPRS PTPRU PXDN PYGL PZP QPCT QPCTL QSOX2 RAB1A RAB21 RAB22A RAB31 RAB6B RAD1 RAD23B RALB RARRES1 RARRES2 RBP1 RBP4 RBP5 RBP7 RCAN1 RCN1 RECQL REG1A REG1B REG3A REG3G REG4 RELT REN RET RETN RFESD RFK RGMA RGMB RGS18 RHOC RIDA RIGI RIPK2 RMDN1 RNASE1 RNASE2 RNASE3 RNASE4 RNASE6 RNASET2 RNPEP ROBO1 ROR1 ROR2 RPE RPIA RPL12 RPS6KA1 RRAS2 RRM1 RRM2B RSPO1 RSPO3 RSPO4 RTN4IP1 RTN4R RTP4 S100A12 S100A14 S100A16 S100A2 S100A4 S100A6 S100A7 SAA1 SAA2 SAA4 SAR1A SARS2 SAT2 SBDS SCARA5 SCARF1 SCARF2 SCG3 SCGB3A1 SCO2 SCUBE1 SCUBE3 SDCBP SDF2 SDF2L1 SDSL SECTM1 SELE SELENOW SELL SELP SELPLG SEMA3C SEMA3E SEMA3G SEMA4A SEMA4C SEMA5A SEMA6A SEMA6B SEMA7A SEPSECS SERPINA1 SERPINA10 SERPINA11 SERPINA12 SERPINA3 SERPINA4 SERPINA5 SERPINA9 SERPINB1 SERPINB13 SERPINB4 SERPINB5 SERPINB8 SERPINC1 SERPIND1 SERPINE1 SERPINE2 SERPINF1 SERPINF2 SERPING1 SERPINH1 SEZ6L SF3B4 SFRP1 SFRP4 SFTPB SFTPD SGK3 SH3BGRL2 SH3BP2 SH3GLB2 SHANK3 SHBG SHH SHMT1 SIAE SIGLEC1 SIGLEC12 SIGLEC14 SIGLEC5 SIGLEC6 SIGLEC7 SIGLEC9 SIRPA SIRPB1 SIRPG SLAMF6 SLAMF7 SLITRK1 SLITRK3 SLITRK5 SLITRK6 SLPI SMAD1 SMAP1 SMOC1 SMOC2 SMPD1 SMPDL3A SNAP29 SNPH SNUPN SNX1 SNX8 SOD3 SORCS1 SORD SPARC SPARCL1 SPATA20 SPHK1 SPINK1 SPINK2 SPINK4 SPINK6 SPINK7 SPINK9 SPINT1 SPINT2 SPINT3 SPOCK2 SPOCK3 SPON1 SPON2 SPP1 SRA1 SRGN SRI SRL ST3GAL1 ST3GAL6 ST6GALNAC6 ST8SIA6 STAMBP STAMBPL1 STARD5 STAT1 STAT3 STAT6 STIM1 STUB1 STX4 STX7 STX8 SULT1A3 SUMO3 SVEP1 SWAP70 SYK TAC1 TACO1 TAFA5 TAGLN TAGLN2 TALDO1 TAPBPL TAX1BP3 TBC1D5 TBCB TBCE TCEA2 TCL1A TCN1 TCN2 TEC TEK TEPSIN TES TESC TF TFF1 TFF2 TFF3 TFPI TFPI2 TGFBI TGFBR3 TGM2 TGM3 TGM4 THBS2 THBS3 THBS4 THG1L THPO THSD1 THYN1 TIE1 TIGIT TIMD4 TIMP2 TIMP3 TIMP4 TINAGL1 TIRAP TLE5 TLL1 TLR1 TLR2 TLR3 TMEM106A TMEM132A TMEM132B TMEM132C TMEM132D TMEM190 TMEM9 TMPO TNC TNFAIP3 TNFAIP6 TNFAIP8 TNFRSF11B TNFRSF17 TNFRSF19 TNFRSF1A TNFRSF1B TNFRSF21 TNFSF12 TNFSF13B TNFSF14 TNFSF15 TNFSF8 TNR TP53I3 TPI1 TPM4 TPP1 TPSAB1 TPSB2 TPST1 TPST2 TREM1 TREM2 TREML1 TREML2 TRIL TRIM3 TRIP10 TSG101 TSSC4 TSTD1 TTL TWSG1 TXNDC15 TXNDC5 TXNL4B TYRO3 UAP1 UBASH3B UBE2F UBLCP1 UBXN2B UCMA UGDH UGP2 UGT1A6 ULK3 UNC45A UNC5B UNC5C UNC5D UPP1 UROD UROS USP15 USP8 UST UXS1 VASN VAT1 VAV1 VEGFA VEGFC VIM VIT VNN2 VOPP1 VPS26A VSIR VTA1 VTN VWA1 VWA2 VWC2 VWF WARS1 WFDC1 WFDC2 WFDC5 WFIKKN1 WFIKKN2 WIF1 WWOX XCL2 XPNPEP1 XRCC4 XXYLT1 YARS1 YWHAB ZFAND1 ZG16 ZG16B ZYX

Column: 13195_2025_1901_MOESM1_ESM.xlsx-Table_S4-Unnamed_10
Genes (93): AKR1A1 APOE APOL1 ARSA BSN CALCRL CAPG CCL16 CD274 CD33 CDNF CDON CFHR5 CHI3L1 CHIT1 CLEC1A CNTN2 COLEC11 CPE CTSF DPT EGF ERAP1 ESD F5 F7 FAM3B FAM3D FAS FBXL5 FCGR2A FCMR FDFT1 FGFRL1 FIRRM FRZB GHR GPC5 GPNMB GSN GSTP1 GZMK HAVCR2 ICAM1 ICOSLG IFNAR1 IL16 IL1R2 IL1RAP IL34 IL6R IL9 KLKB1 LEPR LGALS3 LGALS8 LGALS9 LILRA2 LRP8 LY9 MAN1B1 MMP8 NAAA NID1 NID2 NRP1 NTN4 OLR1 PCSK9 PDGFRB PGD PI4KA PLXNC1 PMFBP1 POR RDH13 RFX2 RUVBL2 SAXO6 SCARF1 SEMA3E SERPING1 SH3YL1 SLC12A4 SLC22A1 SLC25A27 SMG5 SPOCK2 SURF4 TNC TNFSF15 USP32 ZNF333

Column: 13195_2025_1901_MOESM1_ESM.xlsx-Table_S5-Unnamed_10
Genes (13): ACP1 AKR1A1 APOE ARSA BSN CNTN2 DGKQ ERAP1 FCGR2A GSTP1 IGFBP7 IL33R PGM1

Column: 13195_2025_1901_MOESM1_ESM.xlsx-Table_S20-Supplementary_Table_S20_MR_resluts_of_brain_pQTL_and_dementia-related_risk_factors_GWAS
Genes (12): CCN6 CHI3L1 CNTN2 CPNE1 ERAP1 GPNMB IDUA IGFBP7 LILRB1 NAAA OAS1 PGM1

Column: 13195_2025_1901_MOESM1_ESM.xlsx-Table_S34-Unnamed_1
Genes (9): ACADVL ACE CD33 GRN HAVCR2 IDUA PILRA SIGLEC7 SIGLEC9

Column: 13195_2025_1901_MOESM1_ESM.xlsx-Table_S35-Unnamed_2
Genes (10): ACADVL ACE APOE CD33 GRN HAVCR2 IDUA PILRA SIGLEC7 SIGLEC9

Column: 13195_2025_1901_MOESM1_ESM.xlsx-Table_S37-Unnamed_4
Genes (11): ACHE APP BCHE CHRNA7 DRD2 GRIN1 HTR2A HTR3A IL1B NOS1 TNFAIP6

Column: 13195_2025_1901_MOESM1_ESM.xlsx-Table_S38-Supplementary_Table_S38_Protein-protein_interaction_score; 13195_2025_1901_MOESM1_ESM.xlsx-Table_S38-Unnamed_1
Genes (21): ACE ACHE APOE APP BCHE BIN1 CD33 CHRNA7 DRD2 GRN HAVCR2 HTR2A HTR3A IL1B NOS1 NOX4 PILRA SIGLEC7 SIGLEC9 TNFAIP6 TREM2

Column: 13195_2025_1901_MOESM1_ESM.xlsx-Table_S43-Supplementary_Table_S43_MR_analysis_of_drug_targets_in_East_Asian_ancestry
Genes (122): AAMDC ABO ADGRB3 AFAP1 AGRP AGT ASAH2 BST1 C7 CCL15 CCL18 CCL8 CD160 CD200R1 CD274 CD276 CD300C CD300E CD302 CD33 CFHR4 CHGB CLGN CLMP CNPY4 CNTN2 CPA4 CPB2 CPPED1 CRIPTO CRISP2 CRISP3 CST5 CST7 CSTB CTBS CXCL1 DKKL1 ENDOU ENTPD5 FAP FCRL2 FCRL3 FCRL6 FGL1 GASK1A GBP4 GC GGACT GGH GHR GPC5 GPR37 HDDC2 HDGF HGFAC HSBP1 IGF2R IGFBPL1 IL17RB IL18R1 IL33R IL7R ITGA2 ITPA KLB LCN15 LCP1 LECT2 LGALS9 LILRA2 LRRC37A2 LY75 LY9 MEP1B MMP3 MSMB MST1 NAGPA NPTXR NT5E OBP2B OGN PDCD6 PDGFRB PINLYP PLB1 PLTP PON2 PPCDC PRR4 PSCA PVALB PVR QPCT RNASE10 SAMD9L SERPINA12 SERPINA4 SERPINB8 SFTPD SGSH SHMT1 SMOC2 SNCG SPARCL1 SPINK2 SPINK4 SPINK5 SUSD5 TACSTD2 TEK TIMP3 TLR3 TOR1AIP1 TREH TXNDC15 VNN1 VNN2 VSIG10 VWC2 ZP3
